Paper: PMC6350622
Gene lists read by software from the paper's tables and supplementary files (Rummagene). Names were converted to human gene symbols, whatever the organism studied; row order is not kept.

Column: FO-010-C8FO01107A.nxml--Gene_name
Caption: Seventeen genes that were differentially expressed upon SHM treatment are listed in **Table 2**  Genes differentially expressed (adjusted p-value < 0.05) upon skimmed human milk treatment in FHs 74 int fetal intestinal cellsANGPTL4CXCL3FOSCXCL10ABCD3RGS18PTX3FBXL5CD69CXCL2PDK4C15orf48PAQR5CXCL1IL6POLR2LHIST1H1A
Genes (17): ABCD3 ANGPTL4 CD69 COXFA4L3 CXCL1 CXCL10 CXCL2 CXCL3 FBXL5 FOS H1-1 IL6 PAQR5 PDK4 POLR2L PTX3 RGS18
